Source: Rummagene, which extracts columns of genes from supplementary tables. Genes are given as human symbols even where the study used another organism, and not in the table's order.

Genes (112): EIF3C, MAP4, GSN, ARPC4, MYOF, TGFB1I1, RPN2, HSPA4, YWHAG, PREP, RBBP6, COL3A1, RARS1, LARP7, SRSF1, ACTG2, GNAI2, SERPINH1, TRIM28, SUN2, PRKAR2B, SFRP1, SEC11A, SRRM1, ZYX, CAVIN3, OGN, PALLD, SERPINA3, DDX18, PDLIM7, AMOTL1, ACO2, FBLN5, KTN1, CYB5R3, MYL3, CCT3, EHD2, SACM1L, COPA, NUP98, SMARCC2, EPRS1, MPRIP, ADD3, MYL6, GSTM3, CDC42, RPS27A, LASP1, IDH1, DDX41, SRSF11, RPS2, HSP90B1, EEF2, ACTR1A, HNRNPM, EBNA1BP2, HNRNPR, SORBS3, EIF4A1, FGB, PRPF19, RPL18, EMD, RPS3, RPS14, SEPTIN7, LLPH, MYL12B, RPL27A, TLN2, SON, CALR, DHX15, MYBBP1A, PUF60, GCN1, CCT2, RBM39, TKT, POLR1C, FAU, C3, TJP1, HNRNPK, TLN1, EPHX2, LUM, SERPINB1, MAP1B, TAF3, ANXA3, MACROH2A1, LGALS1, FTSJ3, MDH2, SMARCE1, MAOA, CTTN, PAFAH1B3, HSP90AA1, APOA4, TTF1, STXBP1, SMARCA5, HSPA9, SRP72, RPS3A, TAGLN
Column: Table_2.XLSX-Sheet1-Unnamed_3

Paper: PMC10944914
